Paper: PMC12081809
Source: Rummagene, which extracts columns of genes from supplementary tables. Genes are given as human symbols even where the study used another organism, and not in the table's order.

Column: 262_2025_4060_MOESM6_ESM.xlsx-Sheet1-Genes_under_GO_term_plasma_membrane
Genes (79): PTPRH BST2 PKHD1 LCK NEXN AQP7 CPM STBD1 SYNGR3 CD7 EREG MYH9 SEPTIN5 TM4SF1 CAV2 F2RL1 COL17A1 TNFSF15 GPR17 RND1 SLC16A10 CACNB3 GABRA4 PTAFR HPN CCR7 PHEX SLC16A4 ABCA3 CACNA1H CLDN19 STAB1 CLDN6 ROM1 IFITM3 NGFR SLC22A4 SLC40A1 FOLR1 ATP2B4 ZAP70 ACKR2 OPRL1 CSF1R MUC20 NHERF4 PROM1 GIPR TLR1 TSPAN13 ABCC3 TM4SF4 SLC4A4 PTPRB LYVE1 SLC11A1 CDH15 HCN2 GPR137B STX3 DDR1 VSIG2 TNFRSF9 SLC4A3 DST VIPR1 ADGRG1 SSTR5 TREH TSPAN15 GRIN2C CLDN4 TRPV2 MYO1A SLC17A2 MMP24 TSPAN7 SLC34A3 PRRG2
